Paper: PMC10987549 (part 6 of 13)
Gene lists read by software from the paper's tables and supplementary files (Rummagene). Names were converted to human gene symbols, whatever the organism studied; row order is not kept.

Column: 41467_2024_46540_MOESM7_ESM.xlsx-BEC1-gene_1
Genes (657): HSP90B1 CALU ZFP36L2 FDPS S1PR1 COL15A1 RB1 TNFRSF6B POLR2L NDUFC2 JPT1 SPCS2 HYI FLT1 XBP1 ZPR1 SF3A1 RAB11A RAMP2 DNAJB1 DPP7 MYL12A NDFIP1 DUT ANKRD29 LMNA RAN EMCN SEC61B SURF1 COX8A BZW1 CCT2 CISD3 PSIP1 SOCS3 HSPA1B SPAG9 C1orf54 NFKBIA UBXN4 S100A6 ZFP36L1 SPARC RDX PLAC9 STC1 HSPD1 ERH MAFF SLC25A5 ABRACL COX7B HAGH DEK NFE2L2 FAM241A PLSCR1 AP2S1 FAM174C CSF1 SERP1 CLU FZD4 TRIR ATP5F1C PDIA3 CEBPD ARHGAP29 UBE2D2 GRINA EIF4A1 H2AZ1 PPL PNPLA2 TMEM50A PKIG PPDPF S100A11 PSMA2 ID3 VIM ACADVL ATP6V0C EMP3 SQSTM1 PRXL2A MTCH1 SEPTIN7 IFIT3 ATP5MC1 SRSF3 RNF115 TOMM6 CFD TMBIM6 ZNF385D CYB5R3 CFL1 ARMC10 BRI3 ADAMTS1 MCUR1 ENDOD1 H2AZ2 AK3 AKAP12 CLIC1 HSP90AA1 ACTB PPIA A4GALT TUBA1C POLR2F PAK2 VAMP5 MRPS6 IER3 MAP1LC3B NIPSNAP2 MAP2K3 DCN ELK3 RBX1 DYNLL1 BCL3 SNRPD3 IFITM2 ENY2 EGFL7 LDHA MRPS34 COX7A2L JAG2 YBX1 HMG20B HLA-E FNBP4 MMP28 MTLN ODC1 TINAGL1 PKM PARVB FGL2 EBPL PNP MGST2 SEMA6A CXCL2 C1QBP SELENOP SPTBN1 PRKCE HSPE1 IL6 RCN1 UBE2D4 TESC LMCD1 BAG3 SBSN MRTFB MCTP1 ORMDL2 PPP2CA ADM5 IFITM3 SEC61G SPCS1 OSTC NENF UBB SLC25A24 SNX3 ELOVL1 NPDC1 HPCAL1 CD59 PDK4 CXCL12 OAZ1 EDN1 RBPMS BTG3 EPHX1 PDLIM7 BCAM ETS2 COX6A1 CTHRC1 TAGLN CREG1 ALKBH7 C5orf24 GSN DUSP23 NDUFS5 ABCG1 ZFP36 FOSB TAP1 TXNDC17 RND1 IRF1 JUN SAP18 ANP32B CST3 CBR3 TIMP3 SH3BP5 SUMO2 NME1 GSTP1 LITAF PDE4B MCUB JUNB NFKBIZ SOX17 MGLL EXOC6 NDUFA12 LRRFIP1 FOS STMN1 MYL9 INSIG1 ATP5MC3 FILIP1L MAP3K8 CISD1 GADD45GIP1 HLA-DRB5 KLHDC2 TACSTD2 SF3B6 EIF3F PRDX1 SCARB2 TSC22D1 ACTG1 HEBP2 CD47 RAMP3 HSF1 CAPN2 ALDH2 CIMAP1B EIF3E VAT1 SLCO2A1 APOLD1 RAB5IF SORBS3 SCARB1 GTF3A BHLHE40 GCSH MEF2A NNMT DLC1 FAAP20 GMDS TSC22D3 MYL12B PLP2 ISCU SEM1 LYSMD2 SLC25A25 LRRFIP2 ATP6V0E1 DAD1 HRCT1 MYL6 CYTL1 NFKBID GAS6 RNASEK PHLDA1 ASRGL1 COBLL1 MCAM SUDS3 UQCRFS1 HYAL2 JUND MRPL20 PITHD1 MRPS21 RTN4 SMARCB1 CTNNAL1 LRMDA ANGPT2 RANBP1 JAK1 JTB EPN1 PDCD2 ACTR3 ATF3 HSPH1 TOMM5 GPR146 MICOS10 MZT2B MPST ATOX1 UBLCP1 VPS29 PGLS CDKN1A IGF2 AFG3L2 CYYR1 LDB2 FKBP1A UBE2D1 SOX18 GOLGA4 MAP1LC3A SF3B5 GUK1 TCF4 POLR2K CCNL1 ARL5B YPEL2 ADAMTS4 SRRM2 MORF4L2 TMBIM4 TGFBR2 RNF7 WDR83OS RBM8A APP CD46 CRTAP LARP6 SMAD1 THBD EGR1 SKP1 PSMA4 HSPG2 CDC123 MIMS2 ICAM1 CD55 PLAT BTG2 SELE YWHAH NDUFB2 COX6B1 SLC38A2 ATP5MF SYPL1 SNRPD1 ESAM EHD4 KLF3 KTN1 ZC3H12A CMTM8 MZT2A INPP1 NR4A2 TMED9 DAP BAG1 HSBP1 AOPEP ACAP2 TMOD3 SOD1 RILPL2 ATP1A1 CTSB CTSH SUB1 IGFBP7 AKR1C1 ECSCR ENO1 POLDIP2 AGPAT2 BBLN RCN2 REL RELB KLF4 MRPL51 HSPA1A EIF4A3 TPM3 CLTB COL4A2 RNF187 C2CD4B FKBP9 PSMB3 MCL1 TAF10 NHP2 STAT1 SHARPIN PRXL2C VPS4A LAGE3 TRAPPC1 CFAP97 TRMT112 PTOV1 NBDY HERC2 LAPTM4A JMJD1C CD63 CLEC14A ZBTB16 MAGOH CIAO2B ARF5 RAB4A SELENOW LY96 SARNP TIPARP IFITM1 ICAM2 C15orf61 SNU13 MARCKSL1 CHMP4B MGST3 GNPTG MYRIP DNAJC1 H4C3 CNIH1 IGFBP4 INHBB CRELD2 ESD RAC1 TSPAN13 HINT2 PRELID1 HEBP1 CD151 SDCBP ARF4 RBM17 TMSB10 UBE2N UBXN1 COX7A2 NCOR1 TMEM167A SPRR1B OLFM1 COXFA4 STUB1 SRSF9 PSMB6 BAALC PPM1G PRDX6 NUDT14 IGFBP2 NME4 PGK1 RNASE1 SYNGR2 IL3RA ZDHHC24 LAMP1 AP1S2 ANAPC11 KDELR2 SRSF4 EIF2AK4 TIMM13 CD34 CHRAC1 ATP5F1D ACTN1 ABCE1 TFG PPP1R10 HIGD1A PAIP1 SERTAD2 KRAS PTGDS PROS1 SSR4 KAT8 ATP6V1G1 PDIA5 HSPA5 LAMTOR5 CD9 RHOJ NDUFAF8 TNFAIP3 ENG PWP1 ARPC3 ARL6IP4 ANXA2 COX5A ZFAND5 CYC1 SEC11A FTH1 TMEM219 SYNE2 YPEL3 SEPTIN10 ITPRID2 SMCHD1 EIF6 METTL26 COTL1 TRAPPC5 NUCKS1 STOM PPIB ZNF580 CSRNP1 TAMALIN PSMB2 KLF9 CDC42EP3 PHPT1 TIMP1 WASF2 TNIP2 RNF11 HSP90AB1 CALD1 LCN6 SH3GLB1 IFNGR2 POMP NOP53 PPP1CC PFN1 MSRA NEDD8 MX1 ARPC5 GINM1 CAPZA2 FSTL1 EVA1C TMEM59 LGALS1 RGS16 RALY RP9 KLF2 CSF3 FAM50A SOX7 PSMB5 CNIH4 ATP6V1F COPE NOL7 PYURF NDUFA11 EMD H1-4 NAPRT THBS1 FHL1 SNRPG ASAP1 PIM1 SOCS2 ADAM15 RRAGA SNX9 MMP24OS TXN HLA-B NOP10 MGP S100A16 AHNAK NAP1L1 YBX3 SPRY1 UBA52 CAV1 GADD45B ATP5MC2 ITPRIP MYDGF HOXD8 TMEM160 CSTB NECTIN2 UACA B3GNT2 IFNAR2 BANF1 BIRC3 KLF10 IER3IP1 BCAP31 SELP EIF5A CALCOCO2 TPI1 SNRPE BACE2 NR4A1 PTMS GNB2 ANXA11 TPM1 METTL9 SERF2 HOXB7 LSM7 AKR7A2 PIM3 ARL5A CCDC85B GRB2 VCAN ITM2B RNF130 FDX1 SERPINB4 RAB13 NOS3 CFI SH3BGRL3 LIFR S100A13 LHFPL6 CH25H CAST ADIPOR1 PHF3 HMGN1 CCDC50 MRPL41

Column: 41467_2024_46540_MOESM7_ESM.xlsx-BEC1-gene_2
Genes (237): HSPA1A ESAM RNF187 TFPI RSRP1 CAV1 EFNB2 PYURF H2AZ2 JUND PTMS CADM3 CYB5R3 MTCH1 C1QBP PGLS KDELR2 APP ZRANB2 ERAP2 ENPP2 ZFP36 RBPMS HSPA1B NFKBIA RHOU NUCLEOLIN NOP53 ARGLU1 BACE2 BAX PLSCR1 HSPG2 MCUR1 GADD45GIP1 COTL1 EGFL7 KLF4 PNPLA2 HOXB7 MAP1LC3A TLE5 HSPD1 MMP28 ETS2 HTRA1 NME4 S100A6 NHERF2 TMEM160 CCDC3 COL18A1 GAS6 HLA-C SPARCL1 GNAS DUSP1 G0S2 CTSC BRI3 IRF1 PLEC LAMP1 CD34 DNASE1L3 HSP90B1 EDN1 ACKR1 RANBP1 LY6E TACSTD2 UQCRFS1 MCTP1 FAM13C BBLN ADIRF HSP90AB1 NPDC1 RBM25 ADGRL4 UBC TRIR RHOB CDC42EP3 IGFBP4 HLA-DRB5 CYP1B1 N4BP2L2 PIM3 YWHAH CSRNP1 BAG1 CRIP2 STUB1 KLF2 CCL15 MARCKSL1 MAP2K3 SERP1 LMNA RAC1 ORAI1 HSF1 PLXND1 COL6A1 FAM174C MRPL41 HSPH1 LYSMD2 ANP32B ICAM4 SLCO2A1 TNFAIP3 RGS16 MCL1 CRIP1 DUSP23 ASS1 RGCC CTNNAL1 GSN PTTG1IP HEG1 FOSB SOCS3 SRSF9 FAAP20 HSP90AA1 CFD PDCD2 ZFP36L2 CH25H B2M HMGN1 DNAJB1 PMP22 CCDC85B SNTB2 PDK4 NENF SOX17 CETP SLAMF1 PARVB TESC GUK1 ENDOD1 STC1 TCIM HMGB1 SPRY1 DNAJA1 ATP6V0C SERPINB4 SOX18 RND1 CRHBP SEPTIN7 SELENOM ACTG1 IFNGR2 CCN2 FAM50A TGFBR2 CAPNS1 RAB5IF SELE CXCL12 RBP7 LAPTM4A KTN1 APOLD1 FTH1 TSC22D1 S100A13 ADAMTS4 CST3 MZT2B TRAPPC5 EBPL FABP4 ATP1A1 CRTAC1 YBX1 HSPA5 JUNB CEBPD ADAMTS9 BHLHE40 FAM107A C7 RASA4B LMCD1 ATP5F1D NDUFAF8 PHLDA1 NUPR1 YBX3 CLDN5 SQSTM1 IGFBP7 GIMAP7 FLT1 ARL6IP1 SNX3 RDX EPN1 EMCN ITM2A EGR1 BST2 IL6ST LGALS3 SLC6A6 TNFRSF6B NDRG1 CLTB PRELID1 RNF145 CLTA HHEX PFN1 ITM2B ANGPT2 COX5A ACVRL1 C2CD4B ZBTB16 CCND1 MZT2A NR2F2 HSPA8 PTGDS APOD THBD GNB2 MGP

Column: 41467_2024_46540_MOESM7_ESM.xlsx-BEC1-gene_3
Genes (141): NFE2L2 DSC3 COXFA4 DEK ICAM2 KLF6 HLA-DRB1 LY6E CD81 AHNAK SEC14L1 NR4A1 IFITM2 EIF5A ZFP36L1 NDUFS5 IFI27 CCL15 LRRFIP2 CH25H PPM1G CALML3 ETS2 MCAM SOX4 BTG1 JAK1 SH3BP5 GADD45B CD63 H1-4 TMSB4X LIFR HLA-DQB1 NUAK1 RBM17 LYPD3 FSTL1 ACAP2 SELE OLFM1 CCN2 BIRC3 JUN HLA-DPB1 MCUB SBSN COX5A CRIP2 FABP5 CCDC80 COTL1 IER3 TIMP3 HLA-DMA HYAL2 IFITM1 RCAN1 EDN1 SPRR1B HLA-DQA1 S100A6 MGST3 VWF ITM2B CLDN5 SLCO2A1 GSN MYL9 PRSS23 ZFP36L2 CCDC3 CFD CAV1 BACE2 CXCL12 MT1X VAMP5 KCTD12 FKBP1A CALML5 LBH TNFRSF6B HSPG2 ELK3 HNRNPU ATF3 RAMP3 CAST SLC2A3 HLA-DRA BSG RGS16 IER2 LAMA5 DSG1 SLAMF1 SH3GLB1 JUP PRELID1 AQP1 FOSB TMTC1 TMOD3 HOXB7 FCGRT ZFP36 ANP32B HLA-DMB FTH1 HLA-DRB5 NRN1 CD55 IFITM3 JUNB ENPP2 SERPINB5 ANGPT2 BST2 GSTP1 TMSB10 ASS1 TSPAN4 SRSF5 CD59 ZBTB16 PDIA3 ATP2B1 PFN1 TAGLN H4C3 NCOA7 FOS ADM5 NFKBIA SCARB1 HMGN1 IGFBP2 EGFL7 CLDN15 S100A13

Column: 41467_2024_46540_MOESM7_ESM.xlsx-BEC2-gene
Genes (308): SPARCL1 EFNA1 ARL15 RGS16 S100A4 CXCL3 LRRFIP1 FRY MMRN2 NASP BMX CSRNP1 NMD3 ADM5 HLA-DPA1 PPP1R14A SPRY1 TXNIP BCL2L1 TJP1 BRD2 EMP3 HLA-C CLEC14A PLAC9 AKR1C3 DSG1 TUSC3 NINJ1 ACTG1 SOS1 ANXA2 CD74 ADIPOR2 ARL6IP1 HLA-DQA1 NHERF2 LMNA TRIM25 CCL21 AFAP1L2 PLXDC2 ARRDC3 TSPAN7 STC1 C1orf21 MCFD2 COX7A2 HLA-DRB5 NFKBIZ IRF9 GIMAP8 PTGS2 SOCS3 NPR3 CXCL2 SPRR1B PFN2 CAVIN2 SMAD1 CRIP1 CYYR1 HLA-DMB SGK1 EGLN3 TSC22D3 CD59 CX3CL1 NR4A2 TSPAN15 PPFIBP1 CEP112 CEBPD H3-3A AHI1 CALML5 HSPD1 HSPG2 LY6E RCN1 PPARD NRP1 CIMAP1B NOP10 LRRC32 SERPINB5 HOXB6 ATF3 CDC5L UBC INSIG1 PLCB4 MDK BIRC3 FAM13C CTSH NET1 IGFBP2 CD81 CNTNAP3B PPP1R10 SYNE2 SYNGR2 LUC7L3 TIMP3 CP MMP2 ARHGAP29 ZFP36L1 ITPR2 TSC22D1 HIF3A MGAT1 HPCAL1 NRN1 SH3BGRL3 CKS2 CDC37 ATOSA HLA-E RSRP1 C19orf33 HLA-DRB1 RBM25 HLA-B ETS2 IL6 ATP8A1 VPS37B XAF1 SOX5 NR1D1 SOD2 GALNT18 IRF1 VWF MAP3K8 LRIG1 BACE2 VIM RALB PCF11 SKAP2 RAB5A LIFR TACR1 SERF2 PDCD4 HOXB7 HSPA2 CAV1 HES1 ANXA3 HSPH1 CDKN1C THSD7A MAP1LC3B ITM2A NGDN CBR3 ANKRD37 DNAJB1 HLA-F HERPUD1 CDC42EP3 IER2 DNAJA1 GJA4 ACTB USHBP1 SLC3A2 ICAM1 SLC6A6 JMJD1C HLA-DPB1 MIF CRTAP ZFP36L2 ENG RALGAPA2 ATF5 LYPD3 ADRB2 SERPINB4 FBLN2 BTN3A3 PER1 PIK3IP1 DSC3 MYL6 PLSCR4 MEF2C DDX39B PRDM1 LPCAT2 PSIP1 HLA-DOA CFL1 ATP1B3 GABARAPL1 ACAP2 CALCOCO2 RAPGEF3 S100A11 NEK3 ARID4B MYRIP CRIP2 IGFBP3 CCNL1 FKBP9 BTNL9 SBSN BHLHE40 IGFBP4 LRIG3 SAT1 PPP1R16B PMP22 MAT2A NMRK1 CCL2 PLOD2 BST2 CXCL12 IFIT3 FCGRT PKN2 IFI44L SCARB1 STARD3 MYC ZC3HAV1 HLA-DQB1 CDKN1A HLA-DMA MGLL DUSP5 LRIF1 CCL14 ANGPT2 HLA-DRA HSP90AB1 TSPYL2 CCN2 MAFF LMCD1 HSD17B12 HYAL2 LBH A2M CDC42BPA MCF2L FKBP1A SLC2A3 DHRS3 TSNAX BTG2 HLA-A SMCHD1 KRT18 UACA MYL12B DDX3X GIMAP7 PLAT CSF3 ATP5F1E REL S100A16 PFKL YPEL2 DNAJB4 RHOC GPR146 AHNAK IGF2 IGFBP7 JCAD SERTAD1 ID1 GBP4 ST6GAL1 DYNLL1 RPGR MRTFB SLC25A25 TMEM70 RND1 PHLDA1 IL33 ZBTB16 CD320 CLU PPM1D PPIA DIPK2B TMSB4X ATP13A3 S100A6 DUSP11 BAG3 ENPP2 TIFA BCL3 TCIM FTL TNFRSF14

Column: 41467_2024_46540_MOESM7_ESM.xlsx-BEC2-gene_1
Genes (506): MAP3K8 PLAC9 EPN1 MAP1B COXFA4 CD46 PPP3CC CD55 HEBP1 TMX4 SERF2 ATP13A3 SLC25A25 KLHDC2 ID3 METTL9 CDC42 RAB13 RBPMS AK3 SUB1 MRPS34 RNF126 EIF3F ARPC3 ARHGAP29 LSM7 NDUFC2 FXYD5 ZFP36L1 ATP6V0E1 BTG3 H4C3 ATP5MC2 FTH1 LAGE3 BCL3 RHOC MIF EDN1 TACSTD2 SLC48A1 PYURF ETS2 IFNGR2 SQSTM1 SYPL1 PLS3 SSR2 WDR83OS YBX1 PNPLA2 DYNLL1 RAC1 HSF1 SH3BP5 VPS4A RNF130 ARL5A SGK1 PRDX1 CYC1 SBSN SDCBP TPM3 MMP24OS TNFRSF6B FOS G3BP1 NIPSNAP2 CCDC85B TUSC2 NFKBIA TRAPPC5 COX6C EFCAB14 CLDN5 CAST SELENOM SNX3 BID UBE2J2 UBB CAPZA2 AQP1 ZFP36L2 GSN NUDT14 NEDD8 DPP7 AOPEP HLA-DRB5 KLF2 SERP1 NOP10 PARVB TMSB4X DSTN TIMP1 CTSH NME1 ANP32B MYL6 BACE2 MICOS10 TRIR FAAP20 CFD RAB4A MRPL36 CMPK1 SNX9 NPDC1 SSU72 MYADM AKR7A2 TAF10 RAN DESI2 SOX18 SH3BGRL3 CXCL2 CYYR1 AHNAK ACAP2 SERTAD2 PPP1R15A ENO1 SF3B6 SNRPG BRI3 VPS28 TUSC3 BHLHE40 PIM1 OSTC HAGH PSIP1 CALCRL NDUFAF8 PSMA4 GMDS UFC1 S100A3 TSPAN4 IGFBP2 CLDN15 COX16 SUMO2 EIF2AK4 TMCO1 PAK2 FAM50A NENF LSM4 PRXL2C GADD45GIP1 PNP CLEC14A REEP5 EIF4E2 DDIT4 PDLIM7 NBDY SHARPIN CALD1 ANXA2 TMEM167A CUL4A DYNLT1 ZYX UBE2D2 HIGD1A UQCRFS1 JUNB RAMP2 NFE2L2 RCN2 RNF115 CST3 CD47 TCF4 RDX PDCD2 SPARC TOMM40 EIF5A MCUB ENG STUB1 KTN1 EVA1C FKBP9 DAD1 TAMALIN TXNL4A SRSF4 NDUFB2 VAMP3 TSPAN3 RAB11A APP SELENOW ELOVL1 BCAM RGCC SMCHD1 HLA-B S100A11 GAS2L1 GADD45G HMGN1 MRPL17 SRSF9 PRXL2A ANAPC11 C1orf54 CALM2 NCOR1 LRRFIP2 CEBPD GTF3A IFITM3 FDX1 CLU SAP18 GAS6 ICAM1 SKP1 DAP OAZ1 CLEC3B CCN2 NR4A2 OCIAD2 TBCA LSM5 ISCU ZNF580 YWHAH EMD EMC8 PTMS TM4SF1 MRPL13 GNPTG EBPL PPIA KAT8 IDH2 RBX1 NAPRT DNAJC1 PSMB3 LYSMD2 TSPAN13 MAP1LC3B ITM2B MMP28 VIM CD74 CLTB PKIG PITHD1 HMG20B ERH TGFBR2 MYL9 CDKN1A ABRACL HSPA1B GNB2 C15orf61 IRF1 YPEL2 RRAGA CRIP2 LAMP1 RNF187 HSPE1 CLIC1 CAV1 BTG2 XBP1 SYNGR2 REEP3 FOXP1 TMEM50A KLF3 GLUD1 ENDOD1 RAB5IF B3GNT2 SYNE2 KDELR2 SMARCB1 SEC61G RBM17 ATP6V0C ACE KRTCAP2 UBE2A TNFAIP3 AGPAT2 CAP1 MCUR1 PPM1G PLCG1 IGF2 CX3CL1 CNIH4 HOXB7 PLEKHF2 KRAS POLDIP2 FBXW11 CSRNP1 TRAP1 S100A4 IGFBP7 LDHA COX6A1 NICOL1 CD63 TIMP3 DEK ADAM15 PTOV1 CDC42EP3 MYL12B SEC61B CNIH1 SERPINE2 TMBIM4 SRP9 CREG1 MGLL ANXA1 HSBP1 KLC1 ESAM MGST2 ICAM2 ARPC5 SOX17 S100A6 MTCH1 TMEM160 LGALS1 MSRA ZFAND5 NR4A1 RELB SRI CHCHD10 EIF4A1 MRPS26 IFITM1 HERC2 CD151 ATOX1 INPP1 KLF4 SRRM2 UBE2D1 FHL1 C5orf24 HSPB1 MZT2B GRB2 IL32 JTB CHMP4B ATF3 NHP2 FAM174C HLA-E ARMC10 CD59 ATP5MC3 TMSB10 LRRFIP1 MAP1LC3A POLR2K ANXA11 TRAPPC1 YPEL3 MGST3 HEY1 COA3 CRYBG3 JCAD ZFP36 ITSN2 NDFIP1 HSPA1A NSMCE4A IGFBP3 PLLP NOL7 RNF11 JUND C1QBP GFOD1 SNU13 LRMDA MYL12A ACTG1 IFITM2 HEBP2 CMTM8 COX4I1 SRGN GRINA EGR1 TOMM5 GSTO1 SOCS3 CXCL12 H2AZ2 SLC25A39 BAG1 PRELID1 ECSCR CRTAP ACTR3 HINT2 HSP90AA1 CD9 SPCS1 COX5A YBX3 ABCE1 LYPD3 IGFBP4 TXN AFG3L2 RCN1 NFKBIZ PDCD10 SEPTIN7 HIGD2A B2M HES4 HPCAL1 SPAG9 MRPL41 POMP PFN1 RB1 EIF4A3 RHOB H2AZ1 SRSF3 NME4 CFL1 JAK1 PIM3 PGLS SLBP EMP3 SORBS3 ATP5F1D SURF1 TNFAIP1 LTBP4 AP1S2 SF3B5 ARL6IP4 PHLDA1 HSP90AB1 FOSB SERPINE1 LAPTM4A GUK1 ZPR1 TNIP2 GJA4 TLE5 NCBP2AS2 SUMO1 UBA52 CTNNBIP1 PDIA3 CDC123 HINT1 RNASEK CIMAP1B ARF5 NDUFS5 PSMA2 RANBP1 RALGAPA1 ATP6V1G1 HYAL2 HMGB1 DYNLRB1 PLK3 CCNL2 TMEM59 TBC1D8 JUN EIF4E IFNAR2 MAP2K3 PPDPF

Column: 41467_2024_46540_MOESM7_ESM.xlsx-BEC2-gene_2
Genes (153): EAPP SOCS3 HES4 NICOL1 SOX18 TMEM160 VAMP3 ADAM15 LDB2 PLS3 GNAS UBC HSPA1A DNAJB1 IGFBP3 SELENOM KCTD12 ACTG1 YBX1 DUSP1 GJA5 ZFP36L1 LGALS3 NAPRT LRRFIP1 MMP28 SOX17 ATP5F1D PRELID1 EDN1 RAC1 GADD45GIP1 RBM25 ATP13A3 CD9 NUCLEOLIN LAPTM4A JUNB RBP7 PARVB HLA-DRB1 COX5A GAS2L1 JUND SYNPO MCTP1 HLA-DPA1 CLTB ITM2B RBPMS H2AZ2 PLPP1 FXYD5 RHOB MZT2B DSG1 PRDX1 PDK4 HSPA8 APP PPP1R14A FTH1 GSN NFKBIA SELENOW HSP90B1 ATP1A1 GNB2 SRP9 HSPD1 SH3BGRL3 SEPTIN7 LUC7L3 ARGLU1 ZFP36L2 EPAS1 KLF2 RSPO3 GAS6 YWHAH PODXL MRPL41 HAGH ID1 CAV1 ENG NENF BAG1 MGP EMCN GUK1 HSPA1B FOSB RNF187 FKBP1A NDUFAF8 CTSH HLA-DRA LTBP4 CD81 CD74 MEF2C LAMP1 LMO2 CCT2 TRAPPC5 CLIC1 KLF4 CCDC85B KTN1 FAAP20 HSP90AB1 GIMAP7 TIMP3 PMP22 TLE5 HSPG2 EEF1B2 CYC1 STUB1 RSRP1 TGFBR2 HOXB7 SERPINB4 DEPP1 NPDC1 LMCD1 HSPH1 UACA CXCL12 HMGB1 HSPA2 PTMS FAM13C HEG1 NES CST3 UQCRFS1 SPARCL1 CYB5R3 RGS16 CLDN5 TMEM178A ESAM HSPB1 SNX3 TRIR SRRM1 HNRNPA2B1 ANXA1 MTCH1 PFN1 EGR1

Column: 41467_2024_46540_MOESM7_ESM.xlsx-BEC2-gene_3
Genes (96): HOXB7 INPP1 RHOB CST3 RNASEK ATP5F1D VWF OCIAD2 PDIA3 BTG2 SYNPO TPM4 STOM LAPTM4A FTH1 GJA5 CD9 SERPINB5 ANP32B NDUFS5 SBSN TCF4 CD151 JUN GSN NFKBIA CD59 S100A4 H4C3 DYNLT1 IGFBP3 PRELID1 PPP1R14A IFITM2 FABP5 ATP13A3 GOLGA4 BST2 MYL9 HMGA1 ENPP2 MYL12A HSPG2 UBB ETS2 GNAS SRGN CDH13 NFE2L2 EIF5A ATP6V0E1 GLUL FOS IFI27 ZFP36L1 EMD TIMP2 CD93 FBLN2 GJA4 FBLN5 IER2 VPS4A CRIP2 ATF3 PPIA ACAP2 CAST CD81 ITM2B KLF6 NCOR1 MEF2A TMSB4X POMP SULF1 JAK1 CLDN15 CRYBG3 CXCL12 ZFP36 IFITM1 CAV1 SERF2 ATP2B1 DDIT4 CALML3 EGFL8 FN1 PFN1 HLA-DRB5 TSPAN13 CALML5 DEK ENG IFITM3

Column: 41467_2024_46540_MOESM7_ESM.xlsx-BEC3-gene
Genes (244): ST6GAL1 RSRP1 HLA-A BTG1 GIMAP6 DNAJA1 SOD2 HLA-DQB1 SLCO2A1 TRIM38 MGLL RPGR GBP2 NFKBIZ NUPR1 DEPP1 ID1 TUSC3 COL4A2 COX8A SCARB1 GIMAP7 CD200 MAFF SPARCL1 B3GNT2 AKR1C1 FSCN1 KRT18 FAU UBC SLCO4A1 SLC10A6 PLSCR4 TIPARP LGALS1 MX1 IFITM2 AFAP1L2 KRT8 ANKRD29 HYAL2 ANXA2 HLA-DRB1 C1orf21 BIRC3 BTNL9 EGLN3 CLIC1 COL4A1 LMNA NDNF MYL12B LGALS3 ENPP2 MRTFB FAM13C DSG1 MLEC NFKBIA HLA-DMA RAB31 HLA-B PLPP3 HLA-DOA PER1 CAV1 RHOA HSPD1 TRIM25 BST2 CCN2 GCA CYP1A1 CAVIN2 ADAMTS9 CALCOCO2 GPX3 IGFBP2 TACR1 ZBTB16 FNBP1L TPM4 TNFRSF6B YPEL2 HLA-C TNMD SMAD1 TSPAN7 PSMA7 MRPL33 NCOA7 RNASEK HLA-DPB1 HOXB7 CSTB GPR146 ZFP36L1 YWHAB SOX18 SH3BGRL3 ADIRF TENT5A ADM5 BTG2 IRF1 CD81 SERPING1 HSPA2 SERTAD1 CIMAP1B CAVIN3 CBR3 CD74 CYBRD1 KLHDC2 CLU ENG PLPP1 NDUFB2 EDNRB HLA-DRA SGK1 ICAM1 MAP3K8 ADRB2 TFPI2 CCL2 HSP90AB1 CDKN1A IGF2 S100A11 SRP14 TGFBR3 FTL LAMC2 PRCP RAB13 NRN1 GSN ARPC1B LMCD1 TRIM16 PPL CCL14 TM4SF1 LY6E ODC1 CRIP2 AKR1C3 HLA-DRB5 RESF1 TXNIP PPM1D G0S2 METTL21A COL18A1 ANKRD37 GPIHBP1 ATF3 BCL3 PDIA5 IGFBP4 RND1 PIK3IP1 NINJ1 LIFR OSBPL1A RGS16 IL33 MRPL17 CD83 FTH1 C1orf54 NACA PALMD ALPL FHL1 GIMAP5 COL15A1 HLA-E COX6A1 DSC3 MMRN1 HSPG2 SLC6A6 DNAJB4 FRY HEG1 MAT2A L1CAM DDX3X MID1IP1 KDR HLA-DMB PNRC2 DKK3 ATP1B3 CALML5 CCND1 SPARC HLA-DQA1 PRMT1 TJP1 CD34 CXCL12 NUDT4 ENO1 LAMA3 UACA MYL6 CPVL CEBPD PPIA PODXL CKS2 DLL4 LRIF1 IL6 BMP4 TIMP3 PAXX B2M FKBP1A ARPC3 PKM MYC APOD SAT1 MIF CEP112 VWA1 DACH1 HLA-DPA1 TCIM EEF1A1 CFL1 PLVAP SERF2 NUAK1 MATN2 RAMP3 HOXB6 BACE2

Column: 41467_2024_46540_MOESM7_ESM.xlsx-BEC3-gene_1
Genes (418): COX8A KRTCAP2 HLA-E UBLCP1 SURF1 NAPRT KLF3 AKR7A2 MAP2K3 CXCL12 ARMC10 PSIP1 RAB4A NCOR1 ECSCR RNF115 PDCD2 NDUFAF8 TAGLN PSMA2 SEPTIN7 MRPL51 COX7A2 TMEM160 BAG1 PRDX1 NME4 POLDIP2 MYL12A ICAM2 CAPZA2 KTN1 SSR4 MGST2 ZFAND5 MTCH1 RCN1 CSTB ATF3 ARL5B MRTO4 ANP32B CCDC85B PTGES2 PPM1G CXCL2 IFITM2 JAK1 GFER EIF4E C15orf61 FAM174C EIF3E HSPH1 MYL12B FSTL1 LRRFIP1 GUK1 CLTB ATOX1 HPCAL1 PLSCR3 SNX3 OLFM1 BCL3 TAF10 YBX3 RCN2 IGF2 SEC13 MSRA OSTF1 RAC1 SKAP2 EPN1 CRTAP TESC DESI2 HMOX2 PPIB BCAM IGFBP7 PNPLA2 IFNGR2 CMTM8 CLDN15 TIMP3 HSBP1L1 CFL1 IL3RA GADD45GIP1 B2M MGST3 STMP1 NUDT14 RELB TMEM50A NDUFC2 SRSF3 DYNLT1 CDC42EP3 HLA-DRB5 UBN1 EGFL7 EMCN SPTBN1 MAP1LC3A ZFP36L1 MARCKSL1 DAD1 FAAP20 BZW1 SPRY1 TMSB10 HOXB6 VAMP5 EIF4A3 BANF1 CHCHD10 LAMP1 SYNGR2 WDR83OS TRAPPC5 POLR2F IFT43 SLCO2A1 UBE2D1 BFAR HOXB7 ETS2 NBDY CTSB EIF6 ABI3 ZFP36 SRPRB SGK1 FXYD5 PIM1 HSP90B1 PLP2 RNF130 CNIH4 AOPEP TIMP1 SCARB1 GBE1 SERP1 C14orf119 IGFBP4 MRPL17 CLEC14A IFITM3 MAP3K8 CSRNP1 NFKBIA SF3B5 UNC50 GPR146 METTL9 ZFP36L2 GCSH MGLL UBA52 CREG1 GSN FHL1 ARHGAP29 CYC1 PMP22 HSPA1A SOCS3 HIGD1A TPM3 UFD1 ARL5A ADAM15 MPST MRPL41 RHOC COTL1 PIM3 ARF5 RANBP1 PLK3 GRINA PPP1R10 KRAS PITHD1 GAS6 AP2S1 COX5A ATP5F1D IRF1 IDH3A BTG2 CD47 CDC123 KDELR2 HMG20B PSMB5 HEXB THBD LDB2 SKP1 RNF187 NR4A1 GNB2 NAAA SRRM2 ARPC1B MYL6 SERF2 CD9 FOSB PRXL2C ANXA5 NDUFS5 PTOV1 PYURF FDX1 GMDS TGFB1I1 ANXA2 CRIP2 RGS16 TNFRSF4 SUB1 PPIA SORBS3 PFN1 TGFBR2 LGALS1 SMCHD1 POLR2K NPDC1 SQSTM1 MZT2B PHLDA1 CAPG UBB DNAJC1 RAB11A SOX17 IFITM1 ATP5MC2 APOLD1 LRMDA CTNNBIP1 IER3 PGLS CAMK1 CRELD2 COX6A1 SRSF4 FAM241A KLHDC2 PPP3CC ANXA11 CAPN2 ATP5MC3 SH3BP5 LAPTM4A TSC22D1 NDFIP1 ATP6V0E1 C1orf54 IDH2 ESAM DNAJC7 OAZ1 CNIH1 IGFBP2 SEC61G ATP6V0C C1QBP N4BP2L2 SPAG9 NFE2L2 RNASEK RAN CDKN1A SERINC1 SLC2A3 COX4I1 RBM17 KLF2 ACAP2 HYAL2 BTG3 EVA1C GHITM JUN MYL9 ACTG1 ISCU SEC61B EGR1 MRPL36 CD59 OCIAD2 SRSF9 TMEM69 REEP3 ERH EBPL ARPC5 YWHAH COX6B1 NEDD8 MRPS21 ARPC4 STUB1 VIM IL6 RAB13 CSRP1 ODC1 HSP90AB1 SELENOW MED10 C11orf96 CAV1 TSPAN4 LAMTOR4 AHNAK SH3BGRL3 ACTB NFKBIZ RNF7 FTH1 MCAM LAMTOR5 MTCH2 POMP LYSMD2 APP RGCC SRP14 BAG3 LMCD1 TSPAN13 CLU RND1 HSP90AA1 PRDX6 PRDX3 DYNLL1 ZNF580 MORF4L2 STMN1 H2AZ2 PTMS ATP5F1C LSM7 ABRACL CST3 GNPTG YPEL3 BHLHE40 SUMO2 MCUR1 PKIG FKBP1A TNIP2 ICAM1 ID3 TXN ILK TMED9 TCEAL9 LMNA MYADM PRELID1 H4C3 CALD1 CLIC1 B3GNT2 PKM PDIA3 LAMTOR2 NENF SPARC YBX1 TMSB4X TNFAIP3 RDX MAP1LC3B UQCRFS1 KLF4 HAGH HMGN1 PSMB3 ATP1A1 TNFRSF6B MCUB S100A4 PSMA4 ITM2B BRK1 AP1S2 NDUFA12 ATP5MG SPTSSA BACE2 RAB5IF HSPA1B CEBPD S100A11 JUNB NHP2 CAST CD63 DEK HLA-B CYYR1 ANAPC11 CD151

Column: 41467_2024_46540_MOESM7_ESM.xlsx-BEC3-gene_2
Genes (160): FSCN1 ISCU ICAM4 GNB2 PDCD2 EDN1 ARGLU1 TIMP3 PLPP2 EPN1 COX5A HSPA8 FOSB CCDC85B PRDX1 RBPMS ACVRL1 ITM2B HOXB7 GUK1 APP SQSTM1 RAB31 HPCAL1 GAS6 FAM174C PRELID1 RANBP1 GADD45GIP1 SOX18 DAP TMEM160 HSPA1B HEG1 COL4A1 CAPN2 LYSMD2 UBC LMNA PTMS ADM5 RNF145 KLF4 PGLS ZFP36L2 HSPA1A EBPL JAK1 HSPA2 OLFML2A ACTG1 CYP1B1 TGFBR2 SELENOW NME4 IGFBP7 NECTIN2 ADAMTS9 SOCS3 UQCRFS1 PCDH17 HNRNPA2B1 CEBPD OCIAD1 SPARCL1 CYB5R3 CXCL12 EXOC3L1 RAC1 EGR1 HLA-DRA BAG1 HAGH CCND1 STC1 BAX ADAM15 HSP90B1 PODXL PLPP1 YBX1 MARCKSL1 HSP90AA1 HSPD1 JUNB CAMK1 HEBP2 CD81 CYTL1 ATP5F1D CST3 B2M CLTB IGFBP5 HOXB6 IGFBP4 APCDD1 C19orf33 NDUFAF8 CMTM8 KTN1 RDX STUB1 CD74 MRPL41 FLT1 CAV1 BACE2 PLXND1 SRSF9 SLCO2A1 HTRA1 ATP6V0C HSP90AB1 C15orf61 HLA-DRB5 GSN EMCN CIRBP ICAM1 MLEC HLA-DQA1 FAM13C COL15A1 TRAPPC5 MAP1LC3B BCL3 NFKBIA RGCC TACSTD2 MIMS2 TLE5 IL33 YWHAH VWA1 COL18A1 TXNIP APOLD1 MAP1LC3A GNAS HSPG2 MCTP1 NPDC1 LMCD1 C1QBP SNX3 TESC NUDT14 PFN1 COL4A2 COTL1 SPTBN1 CCL14 MZT2B ATP1B3 RHOB NES EEF1B2 PLEC RELB

Column: 41467_2024_46540_MOESM7_ESM.xlsx-BEC3-gene_3
Genes (72): HLA-DRB1 TCF4 IFITM2 IL32 ZFP36 HSPG2 SEC14L1 RNASE1 HOXB7 FOS CAV1 ARHGAP29 DYNLT1 SBSN CSTB PLAU NDUFS5 CDH13 COX6B1 CALD1 CLIC1 PDIA3 NFIB SPARC CD81 GMFG FSTL1 IFI27 ICAM2 CCDC85B JUN CETP NFKBIA BAX LGALS1 MRPL36 HLA-DRB5 ETS2 TMSB4X IFITM3 HOXB6 JUNB NQO1 ROBO4 ITM2B RNF7 OLFM1 ZFP36L1 IFITM1 UBA52 MCAM ANGPT2 ILK NEDD8 VAMP5 MYL9 MYL12A CALML3 CST3 ABRACL H2AZ1 S100A4 CALML5 TMSB10 NR4A1 APCDD1 PPIA FTH1 UQCR11 ACKR1 CD59 SERF2

Column: 41467_2024_46540_MOESM7_ESM.xlsx-BECpro-gene_1
Genes (44): MCUB MAP1LC3B GADD45GIP1 ATP5F1D MZT2B GSN ANP32B MYL12B ACTG1 HSPA1B PRELID1 TYMS HEBP1 CST3 CCDC85B PRDX1 IFITM3 NPDC1 ADAM15 UBB UQCRFS1 EBPL YWHAH NENF RAC1 PFN1 GNB2 YBX1 UBC ZFP36L2 IGFBP4 COX5A TMEM160 MSRA ITM2B PTMS HSP90AA1 NFKBIA PSIP1 FTH1 IGFBP7 HSPA1A B2M HMGN1

Column: 41467_2024_46540_MOESM7_ESM.xlsx-BECpro-gene_2
Genes (32): PRELID1 YWHAH MZT2B NPDC1 ITM2B ADAM15 RANBP1 GADD45GIP1 HSP90AA1 MAP1LC3B NFKBIA FTH1 CST3 PRDX1 IGFBP7 MYL12B RAC1 YBX1 IGFBP4 COX5A ATP5F1D ZFP36L2 HSPA1B CLTB GNB2 PFN1 MCUB GSN B2M CCDC85B PTMS TYMS

Column: 41467_2024_46540_MOESM7_ESM.xlsx-BECpro-gene_3
Genes (11): PLCD3 MCOLN3 ARMH1 ARHGEF40 RASSF10 SGCD ARHGAP20 SRD5A1 KCTD7 DKK2 HNMT

Column: 41467_2024_46540_MOESM7_ESM.xlsx-P-gene
Genes (27): MAFF ATF3 HLA-DRB5 THRA HOXB7 GPCPD1 COL4A6 MLYCD SLC26A5 HLA-DPB1 CSNK1G3 EPHX2 ZBTB16 CCM2 SBSPON ANKRD37 SCARB1 NTRK3 MTCL3 HLA-E MX1 PCDHB16 GBP2 LRIG3 CTSF ITPR1 RRAD

Column: 41467_2024_46540_MOESM7_ESM.xlsx-P-gene_1
Genes (121): CCDC85B KTN1 MYL12A ARPC5 STUB1 FOSB NDFIP1 CAV1 CXCL12 CLTB AOPEP NDUFAF8 TSPAN13 KLF2 CLEC14A C11orf96 ANXA11 MAP1LC3B COX5A JUNB CRTAP ATF3 SRSF9 YBX1 HSP90AB1 POSTN PRELID1 ISCU IRF1 AKR7A2 RAC1 HES4 CALD1 PDCD2 SQSTM1 LGALS1 ATP5MC2 PYURF C5orf24 IFITM3 ITM2B RCN2 PNPLA2 SOX18 B2M ATP5F1D ZFP36 TNFAIP3 PTMS B3GNT2 RHOB HMGN1 EIF4A3 MRPL41 APP IGFBP4 NR4A1 MTCH1 HLA-B MAP1LC3A CST3 CEBPD CHCHD10 HOXA7 MZT2B MCUB KLF4 IGFBP7 IFITM2 NME4 LRRFIP1 ADAM15 GNB2 XBP1 EBPL RANBP1 LMNA PLAC9 CDC42EP3 PPIA ATP1A1 TMEM160 ANP32B NFKBIA NPDC1 PHLDA1 GUK1 SUMO2 C1QBP MYL6 SERP1 LAPTM4A BAG1 PDIA3 ESAM ACTG1 FTH1 RAMP2 BAG3 CD59 HSPA1A SURF1 NENF TXNL4A HSPA1B BCL3 PFN1 RBM17 GSN ACAP2 CYC1 SYNGR2 ZFP36L2 EGR1 EIF3K HOXB7 ATP6V0C AHNAK RCAN2 ARHGAP29 GADD45GIP1

Column: 41467_2024_46540_MOESM7_ESM.xlsx-P-gene_2
Genes (33): JUNB ATP5F1D GNB2 C19orf33 SERP1 PPP1R14A RAC1 CYB5R3 PFN1 NPDC1 HSPA1B HSPA1A HLA-DRB5 PTMS HSP90AB1 PLAC9 YBX1 GSN CST3 CHCHD10 CCDC85B GUK1 EGR1 HES4 PPDPF RHOB ICAM4 CEBPD CYC1 IGFBP7 FTH1 PNPLA2 ITM2B

Column: 41467_2024_46540_MOESM7_ESM.xlsx-P-gene_3
Genes (7): MYL9 PDIA3 IFITM2 BOD1L1 NDUFS5 ATP5IF1 HLA-DRB5

Column: 41467_2024_46540_MOESM7_ESM.xlsx-FB1-gene
Genes (724): BCL3 ADH5 DSC3 GSTM3 CEBPB GPNMB NPR1 BDH2 DDOST LDHA IFITM2 MICOS10 CCN2 RABAC1 PPP1R15A LRFN5 CLDN11 IL16 PTGFR PRRG3 IFI27L2 CD8B2 REXO2 PRDX4 SOD2 IFITM3 REX1BD COX5A PSMB9 DDX24 CTSF REL HPGD NAMPT HNRNPA1 TRIO CAVIN3 NUMA1 AR TSPAN4 GPX3 SCAMP2 ZBTB16 LHFPL6 TGFBR2 ATRAID C1QTNF2 ACAT1 GLTP JUNB DNAJA1 PPIB CD24 MATN4 ANGPTL4 SUN1 TUBA1C ABCA1 BNIP3L NFKBIZ CHPF LAP3 GSTP1 CYBRD1 CBX1 CSNK1A1 COL6A2 SLC29A1 MT1X RNASE4 HLA-DRB1 DEK GADD45B ARL6IP5 MMP19 DNPH1 ANGPTL5 MT1A C1QTNF1 RAC1 PRELP COMMD3 DDX3Y TNFRSF1A PXDC1 MFAP5 SF3B2 DNAJC3 MYCBP2 TIPARP SLC39A6 ADAMTS1 INHBB SMOC2 RARRES2 MCRIP1 OSMR MRPS34 PRELID1 CCN5 ABCC9 PRG4 DIO2 CLTB ADAM33 BTG3 TRAPPC2L SERPINB4 VCAN FGF7 SERPINF1 CD44 TPM1 NR4A2 F10 CCDC85B PIM1 SERPINE2 RENBP ITGB5 TUBA1A ESD SEPTIN7 VIT PGLS JUN C11orf96 PLIN3 MFAP2 IFITM1 PDGFD CD70 CLEC11A LYPD3 CD68 LDLR NBL1 KLF10 C1QBP RGS16 HOXC6 HLA-DPA1 APOE MCL1 TPPP3 FOSL2 H2AZ2 NFKBIA FKBP9 PRCP TCF7L2 CDKN1A MT1E CHID1 UROD TUBB4B DDIT3 LUM WTAP NNMT ZFP36L2 STEAP4 SSR2 CILP ATXN7L3B FHL1 DSG1 SCAND1 CAPS CFD SLITRK4 MEDAG MANBAL ICAM1 FHL2 ARL2 SVIL CFB B4GALT1 CYP7B1 BICC1 CLEC3B PALLD ITGA11 FXYD5 MATN2 PI16 TMEM43 PSMB1 GLG1 TNFAIP6 FAU SERP1 TMEM109 COL14A1 GALNT15 COL6A1 ATF3 DBN1 CES1 ATP1A1 OGN PAM OSBPL9 HAS1 SERPINB5 SERPINA5 HEXA ABCA8 DDX5 TXNIP OMD HSPB6 ANKRD28 WWTR1 PNRC1 FBLN5 MIF ENAH EPB41L2 LAMB2 RAB13 TMBIM1 PPP3CA HNRNPA2B1 CXCL1 FKBP7 ANG CYB5A OSBPL8 CNTN1 HSPE1 RNH1 SFRP1 FTL ENPP1 CHRDL1 KITLG CD46 TUBB4A GJA1 GSTM1 HOXC10 IL1R1 SIVA1 FOS CADM3 SLC25A5 DKK2 ABL2 GSTM2 TOB1 LAMC1 PPDPF YBX3 TOMM7 CALML5 IFI27 DUSP1 CTSK GADD45GIP1 FOSB IPO7 MRPL41 HMGN3 NDUFS4 RAB5IF EIF4G2 APOD PHLDA1 STMN2 OSR1 MIDN IGFBP7 EIF3G HLA-C HSPB1 BAG1 AOPEP PCBD1 MITF AGTR1 COL12A1 FBLN7 DECR1 PLSCR3 QPCT PLSCR1 LEPR RHOB CHD1 PGK1 IFI6 PIK3IP1 SPARCL1 LAMA2 PHLDA2 PDLIM5 ZFP36 PLPP1 ZRANB2 SERPINE1 IGFBP6 LIMS2 ARPC5L CLTA IER3 BST1 LY6E GABARAP MGP PCOLCE2 TIMP2 PALM2AKAP2 ARPC1B AKR1C2 FN1 STEAP2 PEMT C2 HMGN1 PGF MAF NTRK2 KTN1 IL33 TRIR CPB1 NUPR1 NPM1 GPX7 SEMA3B HOXB7 CIRBP S100A11 PPP2CA FGFBP2 PKM HOOK2 TCF25 MT1M PLD3 ETS2 NR1D1 FAM20C LDB2 ALDH1A1 TSPAN8 GSTM5 SGCA LGR5 MYOF ENG NICOL1 RSRP1 CNKSR2 PLXDC2 NME1 HNRNPAB MT2A RECK HLA-DRA SIPA1L2 MOXD1 ACKR4 COL6A6 CTHRC1 CYCS VAPA TMEM98 EEF1B2 HIF1A GALNT2 FEZ1 SPTSSA PTN SVEP1 RAB10 EEF1A1 COL15A1 HNRNPC CSRNP1 ITM2A DPT CPVL PLA2G2A TWIST2 FAP LMNA LAMTOR1 TMEM165 KLF4 NAP1L1 PTGDS PSAP COTL1 ATOH8 ENPP2 SBSN VAMP2 SLC43A3 SEMA3D DKK3 PEBP1 EIF3A PDGFRL ASAH1 CLU CPQ DUT ATP1B3 PXK LOXL4 TCN2 SLPI SLC39A14 CKB EZR LUC7L3 AKR1C1 ELN SPON1 CYP1B1 PPIA ERLEC1 HLA-A EGR1 RGS10 PER1 PKDCC PTMS SERF2 TUBB2A TAF7 SRSF5 FBXW7 GOLGA2 CTSC MEGF6 CRIP1 SOCS3 NFATC2 MMP2 KCTD11 CD47 SLC4A7 GNAI1 EIF5A GYPC PLEC GNB2 SAT1 COL1A1 U2SURP FILIP1L EIF4A1 CPE CALML3 MTSS1 VMP1 TIMP3 IER2 TMED4 WDR83OS MAFF GUK1 WIF1 AMD1 SP5 ELANE VGLL3 CCNL1 CD74 CD81 ARFGEF3 CTNNA1 MCOLN3 NFE2L2 PHGDH HNRNPU RACK1 TGFB1 SUB1 TSHZ2 ANAPC5 CP SPRY1 HRCT1 CEBPD TNC YWHAZ LAMTOR4 FIBIN C1QTNF7 RNPC3 HOXA10 TMEM9 MMP14 IRF1 SPSB3 COL16A1 MYLIP TYMP CCN1 ARRDC3 FAM114A1 PAPLN S100A13 PDE4D MPZL1 ABI3BP RELB EDNRB PIEZO2 MAPT COL6A3 PABPC1 CD34 CHL1 NR4A1 IGF1 STMP1 XG FBLN1 NME2 PAFAH1B1 TSC22D3 GPC3 SELENOP SOX4 KLF6 ATP6V0C AHR SPTBN1 AHNAK2 PPP1CC PDGFRB PMP22 CIMAP1B DCN ZFP36L1 JUND MYH10 ANXA1 ANP32B CRYL1 CTSH PPP4C VAT1 BHLHE40 GUSB C3 APP FBLN2 TMSB4X CNIH1 SNED1 VIM CST3 RHOC S100A10 PLAU CRLF1 NOP53 ADIRF ANK2 CHCHD10 ADGRD1 TAX1BP3 FABP3 PIM3 GAPDH AKR1A1 MIA3 PLS3 FAM180B PDPN ATP2A2 LTBP1 IGFBP4 AHI1 BTG2 ERP29 LGALS3 TMBIM4 GPX4 ZBTB7A FKBP1A PFN1 VSIR SERTAD1 H3-3B DDX21 ENTPD1 TOP1 PRSS23 CXCL2 PCSK1N SRSF9 MAP2K3 NRN1 ECM2 SRPX FTH1 CRYAB DPP4 CXCL14 MTDH PLSCR4 SLC38A2 CARHSP1 FCGRT ARID5B NIBAN1 STEAP1 LDAF1 STAT3 AEBP1 IFI16 TXN EMP3 TPM4 SFRP2 MAP1B CTSD ATP5F1D TMEM176B WASF2 TRAPPC5 COX8A BGN KPNA2 OLFML1 CCL2 IMP3 MXRA5 PLAUR EIF3K ACKR3 COL3A1 SGK1 HMCN2 TNFRSF12A TSPO TMED9 RAN SRSF2 EIF4A3 GPX8 NDUFAF8 HSPA8 MFAP4 MCFD2 TPBG SELENOW HOXC9 BTG1 ITGB1BP1 BSG SERPING1 COMP THY1 TWIST1 MAN1A1 RNF149 CD151 CD276 ADH1B VDAC1 YBX1 SPRR1B C12orf57 CD55 COL1A2 SPON2 ZC3H12A OLFML3 LAMP1 MYC DSTN GEM NACA NUCB2 MDK LTBR PNKD TMEM45A TPM2 TMEM176A RUNX1 SLC39A8 MESD SRP14 HSPB2 ID3 PBXIP1 THBS2 MAP3K8 ADM EMC4 LRPAP1 UCHL1 SLC2A3 TNFAIP3 SQSTM1 PTMA PID1 CTSB GSN OS9 CDH13 C14orf132 PPA1 GNG5 CYBA KLF2 DDAH2 PYCARD SVBP ASS1 HAS2 PRPF6 SCARA5 IGFBP3
